Gene lists read by software from the paper's tables and supplementary files (Rummagene). Names were converted to human gene symbols, whatever the organism studied; row order is not kept.

Genes (5): CAT, GPX1, IL10, IL6, SOD1
Column: animals-14-00515.nxml-Table_2-Gene

Paper: PMC10854664
